Paper: PMC9382085 (part 1 of 2)
Gene lists read by software from the paper's tables and supplementary files (Rummagene). Names were converted to human gene symbols, whatever the organism studied; row order is not kept.

Column: Table2.XLSX-Total_targets_of_CQF-Information_of_Total_CQF-related_targets
Caption: Click here for additional data file
Genes (386): ABAT, ABCB1, ABCG2, ACHE, ACTA1, ACTA2, ACTB, ACTC1, ACTG1, ACTG2, ACTL6B, ACTL7A, ACTL7B, ACTR1A, ACTR1B, ACTR2, ACTR3, ACTR8, ACTRT1, ACTRT2, ACTRT3, ADA, ADAR, ADARB1, ADARB2, ADH1A, ADH1B, ADH1C, ADH5, ADK, ADORA1, ADORA2A, ADORA2B, ADRA1A, ADRA1B, ADRA1D, ADRA2A, ADRA2C, ADRB1, ADRB2, ADRB3, AGT, AGXT, AHR, AKR1B1, AKR1C3, AKT1, ALB, ALDH2, ALOX5, AMBP, AMD1, AMY1A, AMY1B, ANG, ANXA5, APCS, APOA2, AR, ASIC1, ASIC2, ASIC3, ASIC5, ATF2, ATP8A1, BACE1, BAG1, BAX, BCAT2, BCHE, BCKDHA, BCL2, BCL2L1, BID, BIRC2, BMP2, BMP7, CA1, CA12, CA2, CALM1, CALM3, CASP1, CASP3, CASP7, CASP8, CASP9, CBR1, CCL2, CCNA2, CCNB1, CCND1, CD69, CD79A, CDC25B, CDC42, CDK2, CDK4, CDK5R1, CDK6, CDKN1A, CES1, CFB, CFD, CHEK1, CHIT1, CHRM1, CHRM3, CHRM4, CHRM5, CMA1, CPB1, CRAT, CREB1, CSNK1G2, CSNK2A1, CTNNA1, CTRB1, CTSB, CTSD, CTSK, CTSS, CTSV, CX3CL1, CXCL1, CXCL12, CXCL8, CYCS, CYP1A1, CYP3A4, DAPK1, DCK, DCTN4, DDC, DDIT3, DDX6, DHFR, DHODH, DPEP1, DPP4, EDN1, EEIG1, EGFR, EGR1, EIF6, EPHB4, EPO, ESM1, ESR1, ESR2, ESRRG, F10, F2, F3, F8A1, FABP4, FAP, FCAR, FGF2, FGF7, FGFR1, FKBP1A, FN1, FOS, FOXO1, FYN, G6PC1, GABPA, GABRA1, GABRA2, GABRA3, GABRA6, GAL, GALK1, GBA1, GCG, GFAP, GHRL, GLRX, GLUD1, GOT1, GOT2, GPX4, GRIA2, GSK3B, GSR, GSTP1, GTF2H1, HCK, HCRT, HERC5, HGF, HIF1A, HK1, HMOX1, HNF4A, HNRNPD, HSD11B1, HSD17B1, HSD17B11, HSP90AA1, HSPA8, ICAM1, ICAM2, IFNG, IGF2, IL10, IL12A, IL12B, IL13, IL17A, IL1B, IL2RA, IL4, IL6, IMPA1, IMPDH2, INS, ISG20, JCHAIN, JUN, KAT2B, KCNH2, KCNN4, KDR, KEAP1, KHDRBS1, KIF11, KIF5B, KL, KSR2, KYAT1, LCN2, LGALS7, LTA4H, LYZ, MAOA, MAOB, MAPDA, MAPK1, MAPK10, MAPK14, MAPK3, MAPK8, MAPKAPK2, MAPT, ME2, ME3, MET, MGAM, MIF, MMP1, MMP13, MMP2, MMP3, MMP8, MMP9, MPO, MR1, MT3, MTAP, MTOR, NCOA1, NCOA2, NCS1, NFE2L2, NFKB1, NFKBIA, NOS1, NOS2, NOS3, NPR3, NQO2, NR1H2, NUDT9, NUP62, OAT, OPRD1, OPRM1, OTC, OXA1L, OXT, P2RY1, P2RY11, P3H1, P3H3, P4HA2, PAH, PARK7, PARP1, PCK1, PCSK9, PDE10A, PDE4B, PDE4D, PDGFA, PDPK1, PGAM5, PGR, PIK3CA, PIK3CB, PIK3CD, PIK3CG, PIM1, PKIA, PLAU, PLK1, PM20D2, PNP, PNPO, POLD1, PPARG, PPIA, PRKAA1, PRKAA2, PRKAB1, PRKCA, PRKCB, PRKCG, PRKCZ, PRSS1, PRSS3, PSPH, PTGS1, PTGS2, PTPN1, PYGL, QPCT, RAB11A, RAC1, RAC2, RAC3, RASGRF2, RELA, REN, RHOA, RHOB, RTN4R, RTP1, RUNX1T1, RUNX2, RXRA, SCN5A, SDHA, SELP, SHBG, SIRT1, SLC25A10, SLC2A1, SLC5A12, SLC5A5, SLC5A6, SLC5A8, SLC6A2, SLC6A3, SLC6A4, SNRPA, SOD1, SOD2, SORD, SPHK1, SQSTM1, SRC, SRM, SST, STAT3, STS, SULT2A1, TEP1, TGFBR2, THRB, TNF, TNFSF10, TNK2, TP53, TPI1, TPO, TREM1, TTPA, TTR, TYMP, TYR, VEGFA, WDTC1, WEE1, WWOX

Column: Table2.XLSX-TCMSP-Unnamed_1
Caption: Click here for additional data file
Genes (83): ABAT, ADA, ADH1A, ADH1B, ADH1C, ADORA2A, ADRA1A, ADRA1B, ADRA2A, ADRA2C, ADRB1, ADRB2, AGXT, AKR1B1, ALOX5, AR, BCHE, CALM1, CASP3, CDC25B, CHRM1, CHRM3, CHRM4, CHRM5, CTRB1, CTSD, CYP1A1, CYP3A4, DPP4, ESR1, F10, GABRA1, GABRA2, GABRA3, GABRA6, GLUD1, GOT1, GOT2, GRIA2, HSP90AA1, KCNH2, KDR, LTA4H, LYZ, MAOA, MAOB, ME2, ME3, MGAM, NCOA1, NCOA2, NOS1, NOS2, OAT, OPRM1, OTC, P3H1, P3H3, P4HA2, PDE10A, PIK3CG, PKIA, PNP, PPARG, PRKCA, PRKCB, PRKCG, PRKCZ, PRSS1, PRSS3, PTGS1, PTGS2, PTPN1, RXRA, SCN5A, SDHA, SLC25A10, SLC6A2, SLC6A3, SLC6A4, TOP2A, TPI1, WWOX

Column: Table2.XLSX-Pham_Mapper-Unnamed_1
Caption: Click here for additional data file
Genes (146): ADH5, ADK, AKR1B1, AKR1C3, AKT1, ALB, ALDH2, AMD1, AMY1A, AMY1B, AMY1C, ANG, ANXA5, APCS, APOA2, AR, BACE1, BAG1, BCAT2, BCHE, BMP7, CA1, CA12, CA2, CASP3, CASP7, CBR1, CCNA2, CDK2, CDK5R1, CDK6, CES1, CFB, CFD, CHEK1, CHIT1, CMA1, CPB1, CRAT, CSNK1G2, CSNK2A1, CTNNA1, CTSB, CTSD, CTSK, CTSS, CTSV, DAPK1, DCK, DDX6, DHFR, DHODH, DPP4, EGFR, EPHB4, ESR1, ESR2, ESRRG, F10, F2, FABP4, FAP, FCAR, FGFR1, FKBP1A, GALK1, GBA1, GLRX, GSK3B, GSR, GSTP1, HCK, HK1, HSD11B1, HSD17B1, HSD17B11, HSP90AA1, HSPA8, ICAM2, IMPA1, IMPDH2, ISG20, KDR, KIF11, KIF5B, KYAT1, LCN2, LGALS7, LGALS7B, MAOB, MAPK1, MAPK10, MAPK14, MAPK8, MAPKAPK2, ME2, MIF, MMP13, MMP3, MMP8, MTAP, NCS1, NOS3, NPR3, NQO2, NR1H2, NUDT9, OTC, PAH, PDE4B, PDE4D, PDPK1, PGR, PIK3CG, PIM1, PLAU, PLK1, PNP, PNPO, PPARG, PPIA, PSPH, PTPN1, PYGL, QPCT, RAB11A, RAC2, RHOA, RTN4R, SELP, SHBG, SNRPA, SOD2, SORD, SRC, SRM, STS, SULT2A1, TGFBR2, THRB, TNK2, TREM1, TTPA, TTR, TYMP, YARS1

Column: Table2.XLSX-HERB-Unnamed_1
Caption: Click here for additional data file
Genes (240): ABCB1, ABCG2, ACHE, ACP4, ACTA1, ACTA2, ACTB, ACTC1, ACTG1, ACTG2, ACTL6B, ACTL7A, ACTL7B, ACTR1A, ACTR1B, ACTR2, ACTR3, ACTR8, ACTRT1, ACTRT2, ACTRT3, ADA, ADAR, ADARB1, ADARB2, ADK, ADORA1, ADORA2A, ADORA2B, ADRA1A, ADRA1B, ADRA1D, ADRA2A, ADRA2C, ADRB1, ADRB2, ADRB3, AGT, AHR, AKR1B1, AKT1, AMBP, AR, ASIC1, ASIC2, ASIC3, ASIC5, ATF2, ATP8A1, BAX, BCKDHA, BCL2, BCL2L1, BGLAP, BID, BIRC2, BMP2, CA2, CALM3, CASP1, CASP3, CASP8, CASP9, CCL2, CCNA2, CCNB1, CCND1, CD69, CD79A, CDC42, CDK2, CDK4, CDKN1A, CHEK1, CHRM1, CHRM3, CHRM4, CHRM5, CREB1, CTRB1, CX3CL1, CXCL1, CXCL12, CXCL8, CYCS, CYP1A1, CYP3A4, DCTN4, DDC, DDIT3, DPEP1, DPP4, EDN1, EEIG1, EGFR, EGR1, EIF6, EPO, ESM1, ESR1, ESR2, F3, F8A1, FGF2, FGF7, FN1, FOS, FOXO1, FYN, G6PC1, GABPA, GAL, GCG, GFAP, GHRL, GPX4, GRIA2, GSK3B, GTF2H1, HCRT, HERC5, HGF, HIF1A, HMOX1, HNF4A, HNRNPD, ICAM1, IFNG, IGF2, IL10, IL12A, IL12B, IL13, IL17A, IL1B, IL2RA, IL4, IL6, INS, JCHAIN, JUN, KAT2B, KCNH2, KCNN4, KDR, KEAP1, KHDRBS1, KL, KSR2, LYZ, MAOA, MAOB, MAPDA, MAPK1, MAPK14, MAPK3, MAPT, MET, MGAM, MMP1, MMP2, MMP9, MPO, MR1, MT3, MTOR, MYH6, NCOA1, NCOA2, NFE2L2, NFKB1, NFKBIA, NOS1, NOS2, NOS3, NUP62, OPRD1, OPRM1, OXA1L, OXT, P2RY1, P2RY11, PARK7, PARP1, PCK1, PCSK9, PDE10A, PDGFA, PGAM5, PIK3CA, PIK3CB, PIK3CD, PIK3CG, PIM1, PLAU, PM20D2, POLD1, PPARG, PRKAA1, PRKAA2, PRKAB1, PRKCB, PRSS1, PTGS1, PTGS2, RAC1, RAC3, RASGRF2, RELA, REN, RHOB, RTP1, RUNX1T1, RUNX2, RXRA, SCN5A, SELP, SIRT1, SLC2A1, SLC5A12, SLC5A5, SLC5A6, SLC5A8, SLC6A2, SLC6A3, SLC6A4, SOD1, SPHK1, SQSTM1, SST, STAT3, TEP1, TNF, TNFSF10, TP53, TPO, TYR, VEGFA, WDTC1, WEE1

Column: Table4.XLSX-Total_CRC-related_targets-Information_of_Total_CRC-related_targets
Caption: Click here for additional data file
Genes (393): ABCA8, ABCB1, ABCC1, ABCC2, ABCC5, ABCG1, ABCG2, ACP3, ACVR2A, ADCY2, ADH1B, AIFM2, AKR1B10, ALDOA, ALKBH3, ALOX12, ALPL, ANO1, ANPEP, APC, APCDD1, AQP8, AR, AREG, ARID1A, ATP5IF1, AURKA, AXIN2, B3GNT8, B4GALNT2, B4GALNT3, BAX, BCL10, BEST2, BIRC5, BRAF, BUB1, BUB3, C7, CA1, CA12, CA2, CA4, CCKBR, CCN4, CCND1, CD19, CD44, CDH1, CDH3, CDK1, CDK8, CDKN1A, CDX1, CEACAM7, CFD, CHEK2, CHGA, CIB1, CILK1, CKB, CLCA4, CLDN1, CLDN8, CLN3, COXFA4L3, CSE1L, CSF1R, CSRNP1, CTNNB1, CTSD, CWC27, CXCL10, CXCL2, CXCR4, CYP2A6, CYP2C8, DCC, DHRS9, DIABLO, DNMT1, DPEP1, DPP4, DPT, DPYD, DSG2, DYRK1B, EGF, EGFR, ENOSF1, ENPP7, ENTR1, EPCAM, ERCC1, ERCC2, ESR1, ESR2, ETS1, EXO1, FABP6, FASLG, FASN, FCGR2A, FGF20, FGFR3, FGFR4, FLT1, FSBP, GADD45GIP1, GALNT12, GPA33, GPER1, GPR15LG, GSK3B, GSTM1, GSTP1, GUCA2A, GUCA2B, HCAR2, HDAC1, HDAC10, HDAC11, HDAC2, HDAC3, HDAC4, HDAC5, HDAC6, HDAC7, HDAC8, HDAC9, HEXB, HFE, HGF, HIP1, HLA-G, HLTF, HMGCR, HPGD, HRAS, HSD17B2, IGF1, IGFBP3, IHH, IL17A, IL22, IL23R, IRS1, IRS2, ITGB4, ITM2C, JUP, KCNA1, KCNA10, KCNA2, KCNA3, KCNA4, KCNA5, KCNA6, KCNAB1, KCNAB2, KCNB1, KCNB2, KCNC1, KCNC2, KCNC3, KCNC4, KCND1, KCND2, KCND3, KCNE1, KCNE2, KCNE3, KCNE4, KCNE5, KCNF1, KCNG1, KCNG2, KCNG3, KCNG4, KCNH1, KCNH2, KCNH3, KCNH4, KCNH5, KCNH6, KCNH7, KCNH8, KCNQ1, KCNQ2, KCNQ3, KCNQ4, KCNQ5, KCNS1, KCNS3, KCNV1, KCNV2, KDM5B, KLF4, KRAS, LDHC, LEF1, LGR5, LRATD1, MACC1, MAEA, MALL, MAOA, MAP2K1, MAP3K20, MBD2, MCC, MFAP3L, MGAT4A, MLH1, MLH3, MMP12, MMP3, MMP7, MS4A12, MSH2, MSH6, MT-CO1, MT1E, MT1F, MT1M, MT1X, MTHFR, MTR, MUC1, MUC16, MUC2, MYC, MYLK, NAT1, NAT2, NDUFC2, NEK3, NEMF, NF2, NFE2L3, NFKBIZ, NHLRC2, NISCH, NLK, NOXO1, NR1I2, NR3C2, NRAS, NUCB2, NXPE4, ODC1, PAK1, PARD3B, PARP1, PBOV1, PDGFRA, PDLIM4, PHLDA1, PIK3CA, PIK3CG, PIN1, PLA2G2A, PLAAT2, PLAU, PLAUR, PMS1, PMS2, POU2AF3, PPARD, PPARG, PPARGC1A, PPP2R1B, PRAP1, PRKACA, PRKCA, PRKCB, PRKCD, PRKCE, PRKCG, PRKCI, PRKCQ, PRKCZ, PRKD1, PRKN, PROM1, PSMB8, PTEN, PTGER2, PTGER4, PTGES, PTGS2, PTK6, PTPN12, PTPRJ, PXDN, PYY, RACK1, RAD54B, RASSF1, RCVRN, REG1A, REG1B, RGS5, RHOB, RNF43, RPSA, RSPO2, RSPO3, RUMY1, S100A8, S100A9, SCNN1A, SCNN1B, SCNN1D, SCNN1G, SDCCAG8, SELE, SELENBP1, SEMG1, SERPINB5, SFRP1, SHMT1, SIM2, SIRT1, SLC19A1, SLC26A3, SLC29A1, SLC35B3, SLC4A4, SLC5A8, SLC7A5, SLCO1B1, SLCO4A1, SMAD2, SMAD3, SMAD4, SMARCAD1, SNAI1, SPIB, SRC, SRPRB, SRPX, SST, ST14, ST6GALNAC6, STK11, STMN2, SULT1A1, SULT1A2, TCF7L2, TCN1, TERT, TESC, TFF1, TGFB1, TGFB1I1, TGFBI, TGFBR2, TK2, TMEM97, TMPRSS2, TNF, TNFRSF25, TNFRSF6B, TNFSF10, TNK2, TP53, TPX2, TRIB3, TRPM8, TSPAN7, TTC12, TYMS, UGDH, UGT1A6, UGT1A7, UGT1A9, USHBP1, UTP14A, VDR, VEGFA, VIP, VWA2, WFDC5, WNT5B, XIAP, XRCC1, XRCC2, YAP1, ZBTB33, ZG16, ZKSCAN3, ZNF148

Column: Table4.XLSX-Known_CRC-related_targets-Supplementary_S4-information_of_known_CRC-related_targets
Caption: Click here for additional data file
Genes (329): ABCB1, ABCC1, ABCC2, ABCC5, ABCG1, ABCG2, ACP3, ACVR2A, ADCY2, AIFM2, ALDOA, ALKBH3, ALOX12, ALPL, ANO1, APC, APCDD1, AR, AREG, ARID1A, ATP5IF1, AURKA, AXIN2, B3GNT8, B4GALNT2, B4GALNT3, BAX, BCL10, BIRC5, BRAF, BUB1, BUB3, CCKBR, CCN4, CCND1, CD44, CDH1, CDK1, CDK8, CDKN1A, CDX1, CHEK2, CIB1, CILK1, CLDN1, CLN3, COXFA4L3, CSE1L, CSF1R, CSRNP1, CTNNB1, CTSD, CWC27, CXCR4, CYP2A6, CYP2C8, DCC, DIABLO, DNMT1, DPP4, DPYD, DSG2, DYRK1B, EGF, EGFR, ENOSF1, ENPP7, ENTR1, EPCAM, ERCC1, ERCC2, ESR1, ESR2, ETS1, EXO1, FABP6, FASLG, FASN, FCGR2A, FGF20, FGFR3, FGFR4, FLT1, FSBP, GADD45GIP1, GALNT12, GPA33, GPER1, GPR15LG, GSK3B, GSTM1, GSTP1, HCAR2, HDAC1, HDAC10, HDAC11, HDAC2, HDAC3, HDAC4, HDAC5, HDAC6, HDAC7, HDAC8, HDAC9, HEXB, HFE, HGF, HIP1, HLA-G, HLTF, HMGCR, HPGD, HRAS, IGF1, IGFBP3, IHH, IL17A, IL22, IL23R, IRS1, IRS2, ITGB4, JUP, KCNA1, KCNA10, KCNA2, KCNA3, KCNA4, KCNA5, KCNA6, KCNAB1, KCNAB2, KCNB1, KCNB2, KCNC1, KCNC2, KCNC3, KCNC4, KCND1, KCND2, KCND3, KCNE1, KCNE2, KCNE3, KCNE4, KCNE5, KCNF1, KCNG1, KCNG2, KCNG3, KCNG4, KCNH1, KCNH2, KCNH3, KCNH4, KCNH5, KCNH6, KCNH7, KCNH8, KCNQ1, KCNQ2, KCNQ3, KCNQ4, KCNQ5, KCNS1, KCNS3, KCNV1, KCNV2, KDM5B, KLF4, KRAS, LDHC, LEF1, LGR5, LRATD1, MACC1, MAEA, MAP2K1, MAP3K20, MBD2, MCC, MFAP3L, MGAT4A, MLH1, MLH3, MSH2, MSH6, MT-CO1, MTHFR, MTR, MUC1, MUC16, MUC2, MYC, MYLK, NAT1, NAT2, NDUFC2, NEK3, NEMF, NF2, NFKBIZ, NHLRC2, NISCH, NLK, NOXO1, NR1I2, NRAS, NUCB2, NXPE4, ODC1, PAK1, PARD3B, PARP1, PBOV1, PDGFRA, PDLIM4, PIK3CA, PIK3CG, PIN1, PLA2G2A, PLAAT2, PLAUR, PMS1, PMS2, POU2AF3, PPARD, PPARG, PPP2R1B, PRAP1, PRKACA, PRKCA, PRKCB, PRKCD, PRKCE, PRKCG, PRKCI, PRKCQ, PRKCZ, PRKD1, PRKN, PROM1, PSMB8, PTEN, PTGER2, PTGER4, PTGES, PTGS2, PTK6, PTPN12, PTPRJ, PXDN, RACK1, RAD54B, RASSF1, RCVRN, RGS5, RHOB, RNF43, RPSA, RSPO2, RSPO3, RUMY1, S100A8, S100A9, SCNN1A, SCNN1B, SCNN1D, SCNN1G, SDCCAG8, SELE, SEMG1, SFRP1, SHMT1, SIM2, SIRT1, SLC19A1, SLC29A1, SLC35B3, SLC5A8, SLCO1B1, SLCO4A1, SMAD2, SMAD3, SMAD4, SMARCAD1, SNAI1, SRC, SRPRB, ST14, ST6GALNAC6, STK11, SULT1A1, SULT1A2, TCF7L2, TERT, TFF1, TGFB1, TGFB1I1, TGFBR2, TK2, TMEM97, TMPRSS2, TNF, TNFRSF25, TNFRSF6B, TNFSF10, TNK2, TP53, TRPM8, TTC12, TYMS, UGT1A6, UGT1A7, UGT1A9, USHBP1, UTP14A, VDR, VEGFA, VWA2, WFDC5, WNT5B, XIAP, XRCC1, XRCC2, YAP1, ZBTB33, ZKSCAN3, ZNF148

Column: Table4.XLSX-CRC-relared_targets_from_GEO-Supplementary_S4-information_of_CRC-related_targets_from_GEO_database
Caption: Click here for additional data file
Genes (66): ABCA8, ADH1B, AKR1B10, ANPEP, AQP8, BEST2, C7, CA1, CA12, CA2, CA4, CD19, CDH3, CEACAM7, CFD, CHGA, CKB, CLCA4, CLDN8, CXCL10, CXCL2, DHRS9, DPEP1, DPT, GUCA2A, GUCA2B, HSD17B2, ITM2C, MALL, MAOA, MMP12, MMP3, MMP7, MS4A12, MT1E, MT1F, MT1M, MT1X, NFE2L3, NR3C2, PHLDA1, PLAU, PPARGC1A, PYY, REG1A, REG1B, SCNN1B, SELENBP1, SERPINB5, SLC26A3, SLC4A4, SLC7A5, SLCO4A1, SPIB, SRPX, SST, STMN2, TCN1, TESC, TGFBI, TPX2, TRIB3, TSPAN7, UGDH, VIP, ZG16

Column: Table4.XLSX-CRC-relared_targets_from_GEO-Unnamed_1
Caption: Click here for additional data file
Genes (281): A1CF, ABCA8, ABCB1, ABCG2, ABHD3, ACADS, ADAMDEC1, ADH1B, ADTRP, AGT, AKR1B10, AMPD1, ANKRD40CL, ANOS1, ANPEP, APOBEC3B, AQP8, ARHGAP29, ARL14, ASPN, AZGP1, BCAS1, BEST2, BMAL2, BMP2, BTNL3, C1orf115, C7, CA1, CA12, CA2, CA4, CA7, CCDC68, CD177, CD19, CD46, CDH11, CDH19, CDH3, CDHR1, CDHR2, CDHR5, CEACAM1, CEACAM7, CEMIP, CES2, CFD, CFI, CHGA, CHI3L1, CHRDL1, CKAP2, CKB, CLCA1, CLCA4, CLDN8, CLEC3B, CLIC5, CLMN, COL10A1, COL11A1, COL15A1, COL1A2, COL4A1, COL5A2, COMP, CR2, CXCL1, CXCL10, CXCL11, CXCL14, CXCL2, CXCL3, DEFA5, DEFB1, DHRS9, DNASE1L3, DPEP1, DPT, DSC2, DUSP14, DUSP4, ECT2, EDN3, ENTPD5, EREG, ETHE1, FABP1, FABP4, FABP6, FAP, FCGBP, FXYD3, GCG, GCNT3, GDPD3, GEM, GNA11, GNE, GOLM1, GPA33, GREM1, GUCA2A, GUCA2B, GZMB, H1-2, HHLA2, HILPDA, HMGCS2, HPGD, HSD11B2, HSD17B2, HSD3B2, IL1R2, IL33, IMPA2, INAVA, INHBA, INSL5, ITM2C, JCHAIN, KIF13B, KLF4, KLK1, KRT20, KRT23, KRT24, LGALS2, LGALS4, LGR5, LRRC19, LY6G6D, MALL, MAOA, MATN2, MEP1A, MEP1B, MFAP2, MGLL, MISP, MMP1, MMP12, MMP28, MMP3, MMP7, MS4A12, MT1E, MT1F, MT1H, MT1M, MT1X, MTMR11, MUC2, MUC4, MYC, MYO1A, MYO1D, NAT2, NEDD4, NEDD4L, NFE2L3, NMD3, NOX4, NR1H4, NR3C2, NXPE4, OLFML2B, P2RY14, PADI2, PARM1, PBLD, PCK1, PCMTD2, PDCD4, PDE9A, PERP, PGCKA1, PHLDA1, PIGZ, PLA2G10, PLAAT3, PLAC8, PLAU, PLCD1, PLCE1, PLS3, PMAIP1, POU2AF1, PPARGC1A, PPM1H, PPP1R14D, PRKACB, PTGS2, PTP4A3, PTPRH, PYY, QPCT, RAPGEFL1, REG1A, REG1B, REG3A, RFC3, RGS13, RNF186, RPS6KA1, RSAD2, S100A2, SCGB2A1, SCNN1B, SELENBP1, SERPINB5, SERPINE1, SFRP4, SGK1, SGK2, SI, SLC17A4, SLC22A3, SLC22A5, SLC26A2, SLC26A3, SLC30A10, SLC36A1, SLC44A4, SLC4A4, SLC6A14, SLC7A5, SLC9A2, SLCO1B3, SLCO4A1, SMPDL3A, SPIB, SPINK5, SPINT1, SPOCK1, SPP1, SRI, SRPX, SST, STAP2, STMN2, STYK1, SULF1, SULT1A1, SULT1A2, SULT1B1, TCN1, TDO2, TESC, TFF3, TGFBI, THBS2, THY1, TIMP1, TJP3, TMEM158, TNFAIP6, TNFRSF17, TP53I3, TPH1, TPX2, TRIB3, TSPAN1, TSPAN7, TST, TUBAL3, TWIST1, UBD, UGDH, UGT1A4, UGT1A6, UGT2A3, UGT2B17, VCAN, VIP, VIPR1, VSNL1, WFDC2, XPOT, ZG16

Column: Table4.XLSX-CRC-relared_targets_from_GEO-Unnamed_2
Caption: Click here for additional data file
Genes (578): ABCA8, ABI3BP, ACACB, ACKR1, ACTA2, ACTG2, ADAMTS1, ADH1A, ADH1B, ADH1C, ADIRF, ADTRP, AGTR1, AHCY, AHCYL2, AK1, AKR1B10, ALDH1A1, ALKAL1, ANKRD22, ANLN, ANPEP, ANTXR2, AP1S2, APCDD1, APOD, AQP8, ARHGAP15, ARHGEF6, ARID3A, ARMCX1, ASCL2, ASPM, ATAD2, ATP1A2, ATP2B4, AURKA, AURKB, AXIN2, BAIAP2L1, BAMBI, BCHE, BEST2, BEST4, BEX1, BEX4, BMP7, BNC2, BOP1, BUB1, C14orf132, C1orf115, C2, C7, CA1, CA12, CA2, CA4, CA9, CACNA1H, CALB2, CALD1, CALM1, CAP2, CAPN13, CASQ2, CAV1, CAVIN1, CAVIN2, CBX6, CBX7, CCDC9B, CCL19, CCL20, CCL21, CCL23, CCL8, CCN1, CCNA2, CCNB2, CCNF, CCT2, CD19, CD52, CD55, CDC20, CDC45, CDCA5, CDCA7, CDCA8, CDH3, CDK4, CDKN3, CEACAM5, CEACAM6, CEACAM7, CEL, CELSR3, CEMIP, CENPA, CENPF, CENPN, CENPW, CEP55, CES2, CFB, CFD, CHEK1, CHGA, CHP2, CILP, CITED2, CKAP2L, CKB, CKS1B, CKS2, CLCA1, CLCA4, CLDN1, CLDN2, CLDN23, CLDN5, CLDN8, CLEC3B, CLIP3, CMTM8, CNN1, CNST, COL1A1, COL1A2, COL7A1, COX7A1, CPXM2, CRYAB, CSE1L, CSRP1, CST1, CTHRC1, CTSG, CTXN1, CXADR, CXCL10, CXCL12, CXCL2, CXCL8, CYBRD1, CYP4F12, DACT3, DCN, DDIAS, DDX21, DEFA5, DEFA6, DENND2A, DES, DHRS9, DKC1, DLGAP5, DPEP1, DPT, DPYSL3, DUOXA2, DUSP1, E2F5, EBPL, ECRG4, ECT2, EDN3, EEF1A2, EGR1, EHF, EML1, ENC1, EPB41L3, EPSTI1, ERO1A, ESM1, ETS2, ETV4, EVA1A, EVL, FABP6, FAM107A, FASN, FBXO32, FCRLA, FERMT1, FERMT2, FGL2, FHL1, FLNC, FNBP1, FOSB, FOXQ1, FUT4, FXYD6, GALNT4, GAS1, GCG, GDF15, GGH, GHR, GINS2, GLDN, GLIPR2, GMDS, GPER1, GPM6B, GPSM2, GPT, GPT2, GPX2, GPX3, GREM2, GRM8, GSN, GSTM2, GSTM3, GTF3A, GUCA2A, GUCA2B, GUCY1A1, GZMB, H3-3B, HACD1, HAND1, HES6, HKDC1, HMGCS2, HMMR, HOXB8, HPGD, HSD11B2, HSD17B2, HSD17B6, HSPA1A, HSPA2, HSPB1, HSPB6, HSPB7, HSPB8, HSPH1, IER3, IFITM1, IFITM3, IFNL3, IGFBP2, IGFBP6, IRAK1, ITGA2, ITLN1, ITM2C, ITPKA, ITPR1, JAM2, JAM3, JAZF1, JPH1, KANK2, KCNA5, KCNMA1, KCNMB1, KCTD14, KDELR2, KIF11, KIF1A, KIF20A, KIFC1, KLF2, KLF9, KLHDC8B, LAPTM4B, LCN2, LIMS2, LIPG, LMNB1, LMNB2, LMO3, LMOD1, LMTK3, LPAR1, LPP, LRATD2, LRCH2, LRP4, LY6G6D, LYVE1, LYZ, MAB21L2, MAL, MAL2, MALL, MAMDC2, MAOA, MAP7, MARCKSL1, MATN2, MCM2, MCM4, MCOLN2, MEF2D, MEIS1, MELK, MEP1A, MFAP4, MFAP5, MGP, MIF, MLLT11, MMP11, MMP12, MMP3, MMP7, MRGPRF, MRPS17, MS4A12, MSLN, MSRB3, MST1, MSX1, MT1A, MT1E, MT1F, MT1G, MT1M, MT1X, MT2A, MTHFD1L, MTURN, MYC, MYH11, MYL9, MYLK, MYO1A, MYOM1, MYOT, NCAPG, NCOA7, NCS1, NDN, NEDD4L, NELFCD, NEU4, NEXN, NFE2L3, NIBAN1, NKD1, NKD2, NKX2-3, NKX3-2, NOLC1, NPM3, NR3C2, NUDT5, NUP37, NUP62CL, NUSAP1, NXT1, OLFM4, OSR1, OTOP2, P3H2, PALLD, PAQR4, PARM1, PBX3, PCOLCE2, PCP4, PDCD4, PDK4, PDLIM3, PDZK1IP1, PDZRN4, PEG3, PER3, PGM5, PHLDA1, PI16, PI3, PIGR, PITX1, PJA2, PKIB, PLAC9, PLAGL2, PLAU, PLCL2, PLEK2, PLEKHO1, PLEKHS1, PLIN4, PLK4, PNCK, PNPLA7, POPDC2, PPA1, PPARGC1A, PPM1H, PPP1R14A, PPP1R3C, PPP3CB, PRC1, PRDX4, PRDX6, PRICKLE2, PRNP, PRPH, PRUNE2, PSMG1, PTCHD1, PTGDS, PTGIS, PTGS1, PTTG1, PUS7, PYY, RAD51AP1, RARRES2, RASL12, RBPMS2, RCAN2, RDH5, REEP1, REG1A, REG1B, REG3A, REG4, RERG, RGL1, RGMA, RGS2, RIMS3, RIPK2, RNF150, RNF43, RPL29, RPP40, RPS21, RPS7, RRM2, RRS1, RUBCNL, RYR3, S100A11, S100A9, S100P, SACK1H, SALL4, SAPCD2, SCARA5, SCD, SCG2, SCGN, SCIN, SCNN1B, SCRG1, SELENBP1, SELENOM, SEMA6A, SERPINB5, SETBP1, SFRP1, SFRP2, SGCE, SGK1, SH3BP4, SHMT2, SIPA1L2, SLC12A2, SLC16A9, SLC25A23, SLC25A34, SLC25A4, SLC26A3, SLC2A1, SLC4A4, SLC52A2, SLC5A1, SLC5A6, SLC7A1, SLC7A5, SLCO1B3, SLCO4A1, SLIT2, SLIT3, SLMAP, SMIM14, SMTN, SMYD1, SNRPB, SNRPF, SNTB1, SORBS2, SOX4, SOX8, SOX9, SPARCL1, SPIB, SPINK1, SPON1, SQLE, SRPK1, SRPX, SSBP2, SSPN, SST, ST6GALNAC6, STC2, STIL, STMN2, STON1, SVEP1, SYNJ2BP, SYNM, SYNPO2, SYT11, SYT4, TACR2, TACSTD2, TAGLN, TCEAL2, TCEAL3, TCN1, TEF, TENT5B, TESC, TGFBI, TGFBR3, THBS4, THEM6, TIMP1, TJAP1, TK1, TLCD3A, TMEM100, TMEM236, TMEM35A, TMEM47, TMIGD1, TMOD1, TMT1A, TNFRSF12A, TNFRSF6B, TOMM34, TOP2A, TOX, TP53INP2, TPM2, TPX2, TRIB3, TRIP13, TRPM6, TSHZ3, TSPAN7, TTK, TTYH3, TUBB2B, TXNIP, UBD, UBE2C, UBE2T, UCHL1, UCHL3, UGDH, UGT2B17, UGT2B7, VIP, VIPR1, VPREB3, VSIG2, WDR12, WDR72, WFDC1, XKR4, ZBTB16, ZCCHC24, ZG16, ZSCAN18

Column: Table4.XLSX-CRC-relared_targets_from_GEO-Unnamed_3
Caption: Click here for additional data file
Genes (1365): A2M, ABCA6, ABCA8, ABCB1, ABCE1, ABCG2, ABHD3, ABI3BP, ACAA2, ACACB, ACADS, ACAP1, ACKR1, ACLY, ACP6, ACTG2, ACTL6A, ACVRL1, ADAMDEC1, ADAMTS1, ADAMTS4, ADAMTS8, ADCY9, ADGRG7, ADH1A, ADH1B, ADH1C, ADHFE1, ADRM1, AEN, AGMAT, AGR3, AGRN, AGTR1, AHCY, AIMP2, AK1, AKR1B10, ALDOB, ALG8, ALKAL1, ALKBH2, ALPI, AMPD1, ANAPC1, ANKRD22, ANLN, ANPEP, ANXA3, AOC3, AP3M2, APEX1, APOBR, APOD, APPL2, APRT, AQP8, AQP9, ARHGAP15, ARHGEF6, ARID3A, ARL14, ASAP3, ASB9, ASCL2, ASF1B, ASPM, ATAD2, ATAD3A, ATIC, ATP1A2, ATP8A1, AURKA, AURKB, AXIN2, AXL, AZGP1, B3GNT8, BACE2, BCAS1, BCHE, BEST2, BEST4, BHLHE40, BHLHE41, BLK, BLM, BMP2, BMP5, BMS1, BOC, BOD1, BOLA3, BOP1, BRIX1, BTG3, BTK, BTNL3, BUB1, BUB1B, BYSL, BZW2, C1QA, C1QB, C1QBP, C1QC, C2CD4B, C4BPB, C7, C8G, CA1, CA12, CA2, CA4, CA7, CA9, CACNA1H, CAD, CALD1, CALY, CAMK1G, CAPN12, CAPN13, CAPN5, CAPN9, CARHSP1, CASK, CASQ2, CASZ1, CAV1, CAVIN2, CBFB, CBX4, CBX6, CBX7, CCDC59, CCDC68, CCDC69, CCL13, CCL19, CCL20, CCL21, CCL23, CCL28, CCL8, CCNA2, CCNB1, CCNB2, CCND1, CCNF, CCNO, CCR7, CCT2, CCT3, CCT6A, CCT8, CD160, CD163L1, CD177, CD19, CD209, CD247, CD27, CD36, CD37, CD46, CD48, CD55, CD7, CD79A, CD96, CDA, CDC20, CDC25C, CDC45, CDC7, CDCA2, CDCA3, CDCA4, CDCA5, CDCA7, CDCA8, CDH19, CDH3, CDHR2, CDHR5, CDK12, CDK4, CDKN2B, CDKN3, CDT1, CEACAM1, CEACAM7, CEBPB, CEL, CELSR3, CEMIP, CENPA, CENPE, CENPF, CENPK, CENPM, CENPN, CEP55, CEP83, CES2, CETN2, CFAP263, CFB, CFD, CGN, CHAF1B, CHD7, CHEK1, CHGA, CHGB, CHPF, CHTF18, CILP, CIPC, CIT, CITED2, CKAP2, CKAP2L, CKB, CKMT2, CKS1B, CKS2, CLCA1, CLCA4, CLCN2, CLCNKA, CLDN1, CLDN2, CLDN23, CLDN5, CLDN7, CLDN8, CLEC3B, CLIC5, CLIP3, CLNS1A, CMBL, CMTM8, CNGA1, CNN1, CNNM4, CNPY2, CNR1, COL10A1, COL11A1, COL17A1, COL1A1, COL4A1, COL4A5, COL7A1, COMP, COX7A1, CPEB3, CPNE1, CPNE8, CPSF3, CPXM2, CREB3L3, CRLS1, CRYAB, CSE1L, CSF1R, CSRP1, CST1, CSTF3, CTHRC1, CTPS1, CTSG, CTSV, CXCL1, CXCL10, CXCL11, CXCL12, CXCL13, CXCL14, CXCL2, CXCL5, CXCL6, CXCL8, CYBRD1, CYP3A4, CYP4F12, CYP4F3, DACT3, DARS2, DBNDD1, DCAF13, DCUN1D5, DDIT4, DDX10, DDX18, DDX21, DDX27, DDX28, DDX55, DDX56, DEFA5, DEFA6, DEFB1, DENND2A, DEPDC1, DES, DHCR7, DHRS9, DIMT1, DKC1, DLGAP5, DNAJA3, DNAJC9, DNASE1L3, DNMT1, DNTTIP1, DOCK2, DOK4, DPCD, DPEP1, DPM1, DPT, DSC2, DSCC1, DSN1, DTL, DTYMK, DUOXA2, DUSP14, E2F1, E2F3, E2F5, E2F7, EARS2, EBF1, EBNA1BP2, EBPL, EDN3, EEF1E1, EEF2KMT, EGLN3, EIF2S3, EIF3B, EIF3H, EIF3M, ELAVL4, ELOC, EMP3, ENC1, ENOPH1, ENPP2, ENPP6, ENTPD5, ENTPD8, ENTR1, ENY2, EPB41L3, EPHA1, EPHB2, EPHB3, EPHX4, EPRS1, ERO1A, ESM1, ESPL1, ETFDH, ETHE1, ETNK1, ETV4, EVA1A, EVL, EVPL, EXOSC2, EXOSC3, EXOSC5, EXOSC8, EZH2, F12, F13A1, FABP1, FABP4, FABP6, FAM107A, FAM107B, FANCI, FAP, FASN, FBL, FBXO5, FCMR, FCRLA, FEN1, FERMT2, FGFR4, FGFRL1, FGL2, FHL1, FJX1, FLNA, FLNC, FMO5, FNBP1, FOLR2, FOSB, FOXF1, FOXF2, FOXM1, FOXQ1, FRMD1, FRMD3, FRZB, FTH1, FUCA1, FUT4, FXYD3, FXYD6, GBA3, GBP3, GCG, GCNT3, GDF15, GDPD2, GDPD5, GEMIN4, GEMIN6, GFRA2, GGH, GGT6, GHR, GIMAP5, GIMAP7, GIMAP8, GINS2, GINS3, GLA, GLDN, GLO1, GLTP, GMDS, GMNN, GMPS, GNA11, GNG4, GNG7, GNL2, GNL3, GNPNAT1, GPA33, GPAT3, GPER1, GPNMB, GPR180, GPT, GPT2, GPX2, GPX3, GRAMD1A, GRAMD2B, GREM2, GRINA, GRM8, GRPEL1, GRPEL2, GSN, GSTM2, GSTM3, GSTM5, GSTO2, GSTP1, GTF2F2, GTF3A, GTPBP4, GUCA2A, GUCA2B, GYPC, GZMA, H1-2, H2AZ1, H3-3B, HACD3, HAND1, HBA1, HCST, HDAC2, HDC, HDHD5, HEATR1, HELZ2, HES6, HHLA2, HIGD1A, HILPDA, HLA-DPA1, HLA-DRB4, HMGB2, HMGB3, HMGCS2, HMMR, HMOX1, HNRNPC, HNRNPR, HOXB8, HOXD1, HPDL, HPRT1, HS6ST2, HSD11B2, HSD17B12, HSD17B2, HSD3B2, HSP90AB1, HSPA2, HSPA9, HSPB6, HSPB8, HSPE1, HSPH1, HYAL3, IER3, IFI6, IFITM1, IFITM2, IFITM3, IFRD2, IGFBP6, IGSF9, IKZF1, IL10RA, IL10RB, IL11, IL17RB, IL1B, IL6, ILF2, IMMP2L, IMPDH2, INSL5, IPO4, IQCN, IQGAP2, IQGAP3, IRAG2, IRAK1, IRF4, IRX2, ISX, ITGA2, ITGA8, ITGAL, ITGB3BP, ITGB7, ITM2A, ITM2C, ITPKA, JADE3, JAM2, JAM3, JAML, JAZF1, JCHAIN, JPH1, KANK2, KARS1, KAT2A, KAT2B, KCNMB1, KCNN4, KCTD12, KCTD14, KDELR2, KDELR3, KDM1A, KIAA0513, KIF11, KIF14, KIF15, KIF1A, KIF20A, KIF20B, KIF2C, KIF4A, KIR2DL3, KIR2DL4, KIT, KLF4, KLF6, KLF9, KLK12, KLRB1, KNTC1, KPNA2, KRT12, KRT17, KRT20, KRT24, KRT80, KRTAP13-2, KRTCAP3, KTN1, LAGE3, LAMA1, LAPTM4B, LAS1L, LCN2, LDHB, LDHD, LEFTY1, LEMD1, LGALS2, LGALS4, LIF, LIFR, LIG1, LIMA1, LIMS2, LIN9, LIPG, LMNB2, LMO3, LMOD1, LONP1, LRATD2, LRP8, LRRC1, LRRC19, LRRN2, LRRN3, LSM5, LTB, LTBP4, LTV1, LY6E, LY6G6D, LY86, LYAR, LYVE1, LZTS3, MAB21L2, MAD2L1, MALL, MAMDC2, MAOA, MAP4K1, MAP7, MAP7D2, MAPKAPK3, MARCKSL1, MARS2, MARVELD3, MATN2, MCM10, MCM2, MCM3, MCM4, MCOLN2, MEF2C, MEF2D, MEIS1, MELK, MEP1A, MEP1B, MET, METTL27, METTL5, MFAP4, MFAP5, MGP, MICAL2, MID1IP1, MIF, MIPEP, MIX23, MKI67, MLXIPL, MMP1, MMP10, MMP11, MMP12, MMP28, MMP3, MMP7, MMRN1, MNAT1, MND1, MOB3B, MORC2, MORC4, MORF4L2, MPHOSPH10, MPND, MRGPRF, MRPL13, MRPL15, MRPL17, MRPL3, MRPL32, MRPL36, MRPL50, MRPS17, MRPS23, MRPS26, MRPS27, MRPS30, MRPS35, MRTO4, MS4A12, MS4A6A, MS4A7, MSH6, MSLN, MSX1, MT1A, MT1E, MT1F, MT1G, MT1H, MT1M, MT1X, MT2A, MTERF3, MTFR1, MTFR2, MTHFD1, MTHFD1L, MTHFD2, MUSTN1, MXD1, MYB, MYC, MYEOV, MYH11, MYL9, MYLK, MYO1A, MYOC, MYOM1, MYOT, NAA10, NAAA, NAALADL1, NACA, NARS2, NAT10, NAT2, NBEA, NCAPD2, NCAPD3, NCAPG, NCOA7, NDC1, NDC80, NDN, NDUFAF2, NEK2, NELFCD, NEU4, NEXN, NFE2L3, NFXL1, NHERF4, NHP2, NIBAN1, NIFK, NIP7, NIPSNAP1, NIT2, NKD1, NKD2, NKRF, NKX2-3, NKX3-2, NLGN1, NME1, NMU, NNAT, NOB1, NOC3L, NOL11, NOL8, NOLC1, NOP14, NOP16, NOP56, NOP58, NOX4, NPTX1, NPY, NPY1R, NR2C2AP, NR3C2, NSDHL, NSG1, NT5DC2, NUDT1, NUDT21, NUDT5, NUF2, NUP107, NUP160, NUP205, NUP35, NUP37, NUP42, NUP62CL, NUP85, NUP93, NUSAP1, NUTF2, NXPE2, NXPE4, NXT1, ODC1, OIP5, OLFM4, OLFML2A, OLR1, ORC1, OSM, OSTC, OTOP2, P2RX1, P2RX4, P2RY8, P3H2, PA2G4, PABPC1, PAFAH1B3, PAG1, PAICS, PAK1IP1, PALM, PAM16, PAPSS2, PAQR4, PAQR8, PARM1, PBK, PCBD1, PCDH19, PCDH20, PCID2, PCK1, PCLAF, PCMTD2, PCOLCE2, PCP4, PCSK9, PDCD11, PDCD2L, PDCD4, PDCD5, PDE6A, PDE7B, PDE9A, PDGFD, PDGFRA, PDK4, PDLIM3, PDPN, PDRG1, PDZD4, PDZK1IP1, PDZRN4, PEG3, PEX26, PFKFB4, PGM5, PHGDH, PHLDA1, PHLPP2, PHYKPL, PI16, PI3, PIGR, PIGZ, PIMREG, PINK1, PKIB, PKMYT1, PLA2G10, PLAAT2, PLAAT3, PLAAT4, PLAC8, PLAC9, PLAGL2, PLAU, PLCD1, PLCD3, PLCE1, PLCG2, PLCL2, PLEK2, PLEKHG4, PLEKHO1, PLK4, PLN, PLP2, PLPP1, PLS1, PLSCR4, PLXNA1, PM20D2, PMP2, PNCK, PNO1, PNPLA7, PNPO, PODN, PODXL2, POGK, POLA2, POLB, POLD2, POLE2, POLE3, POLQ, POLR1C, POLR1D, POLR2D, POLR3E, POP1, POPDC2, POU2AF1, POU2F2, PPA1, PPARGC1A, PPAT, PPIAL4A, PPIH, PPP1R14A, PPP1R14B, PPP1R14D, PPP1R16B, PPP1R3C, PPRC1, PRC1, PRDX3, PRDX4, PRDX5, PRDX6, PRICKLE2, PRIM1, PRKCB, PRKDC, PRKG2, PROM2, PROX1, PRPF19, PRPF4, PRPH, PRPS1, PRPS2, PRR7, PRRT2, PRSS22, PRUNE2, PSAT1, PSMA3, PSMD14, PSMG1, PTCHD1, PTDSS1, PTGDR2, PTGDS, PTGER4, PTGIS, PTGS1, PTH1R, PTP4A1, PTPRCAP, PTPRH, PTPRR, PTRH1, PTTG1, PUM3, PUS7, PYCR1, PYY, QSOX2, RAB15, RABEPK, RAD51AP1, RAD54L, RAN, RANBP1, RANGAP1, RASGRP2, RASL12, RAVER2, RBM28, RBMX, RBPMS2, RCC2, RCN2, RDH5, RECQL4, REEP2, REEP6, REG1A, REG1B, REG4, RELN, REP15, RERG, RETSAT, REXO2, RFC4, RFWD3, RGL1, RGMA, RGS11, RGS16, RHBDL2, RHOU, RIMS3, RIPK2, RNASE1, RNASEH2A, RNF150, RNF43, RPA3, RPF2, RPIA, RPL10A, RPL14, RPL23A, RPL29, RPL30, RPL34, RPL7, RPL7A, RPLP0, RPN2, RPP25, RPP40, RPS15, RPS17, RPS18, RPS21, RPS4X, RPS5, RPS7, RPUSD4, RRM1, RRP12, RRP15, RRP9, RRS1, RUMY1, RUNDC3B, RUVBL1, RUVBL2, RXYLT1, S100A11, S100A8, S100P, SACK1D, SACK1H, SALL4, SCARA5, SCD, SCG2, SCGB2A1, SCGN, SCIN, SCML1, SCN9A, SCNN1A, SCNN1B, SCNN1G, SCRG1, SDCBP2, SELENBP1, SELENOP, SEMA6A, SERPINB5, SERPINE1, SET, SETBP1, SF3B3, SFRP1, SFRP2, SGCA, SGK1, SH3BP4, SHMT2, SI, SINHCAF, SLAMF7, SLC11A2, SLC12A2, SLC12A8, SLC15A1, SLC16A10, SLC16A9, SLC17A4, SLC17A8, SLC1A1, SLC1A5, SLC22A5, SLC25A15, SLC25A20, SLC25A22, SLC25A23, SLC25A34, SLC26A2, SLC26A3, SLC27A5, SLC29A2, SLC2A1, SLC30A10, SLC35B2, SLC35D3, SLC35G1, SLC36A1, SLC38A5, SLC39A10, SLC3A1, SLC44A4, SLC4A4, SLC51B, SLC52A2, SLC5A6, SLC6A14, SLC7A1, SLC7A5, SLC9A1, SLC9A2, SLC9A9, SLCO2A1, SLCO4A1, SLIT2, SLIT3, SLITRK6, SMARCC1, SMPD1, SMPDL3A, SMTN, SMYD1, SMYD3, SNAP91, SND1, SNRPA1, SNRPB, SNRPF, SNRPG, SNTB1, SOWAHA, SOX15, SOX4, SOX8, SOX9, SP5, SPAG5, SPARCL1, SPC25, SPDL1, SPECC1L, SPEG, SPIB, SPINK1, SPINK4, SPINK5, SPON1, SPP1, SPPL2A, SQLE, SQOR, SRD5A1, SRM, SRPK1, SRPRB, SRPX, SRPX2, SSB, SSBP1, SSBP2, SSPN, SSRP1, SST, ST6GALNAC6, STAB1, STAP2, STBD1, STC1, STC2, STIL, STMN2, STON1, STOX2, STRAP, STX1A, STYK1, SULF1, SULT1A2, SULT1B1, SUV39H1, SYNC, SYNCRIP, SYNM, SYT4, TACC3, TACR2, TAGLN3, TARBP1, TATDN1, TBC1D10C, TBC1D16, TBC1D31, TBX10, TCEAL2, TCF21, TCFL5, TCN1, TCN2, TDP2, TEAD4, TEF, TENT5A, TENT5B, TENT5C, TESC, TESK2, TEX10, TEX11, TFAM, TFAP4, TFB2M, TFCP2L1, TFDP1, TGDS, TGFBI, TGFBR3, TGIF2, THBS2, THBS4, THOC6, TIMELESS, TIMM10, TIMM8A, TIMM9, TIMP1, TINAG, TIPE3, TJP3, TK1, TKT, TLCD1, TLCD3A, TLR7, TM9SF4, TMCC3, TMEM100, TMEM123, TMEM140, TMEM147, TMEM158, TMEM171, TMEM237, TMEM37, TMEM45B, TMEM47, TMEM54, TMEM63A, TMEM9, TMEM97, TMIGD1, TMOD1, TMPRSS2, TMT1A, TNFRSF11B, TNFRSF12A, TNFRSF13B, TNFRSF17, TNFSF10, TOMM20, TOMM34, TOMM40, TOP1MT, TOP2A, TOX, TP53INP1, TP53INP2, TPSB2, TPSG1, TPX2, TRAP1, TRIB3, TRIM28, TRIP13, TRMT1, TRMT112, TROAP, TRPM6, TSFM, TSPAN1, TSPAN3, TSPAN7, TST, TTC27, TTF2, TTI1, TTK, TTLL6, TTYH3, TUBAL3, TUBB2B, TUBB3, TWNK, TXNIP, TYMS, UBD, UBE2C, UBE2T, UBE2V2, UBFD1, UCHL3, UGDH, UGT1A10, UGT2A3, UHRF1, URB2, UTP14A, UTP18, UTP4, VGF, VILL, VIP, VIPR1, VPREB3, VRK1, VSIG2, VSNL1, WDR12, WDR72, WDR75, WFDC1, WIPF1, XDH, XKR4, XPO1, XPO4, XPO5, XRCC3, YARS1, YARS2, YEATS4, ZBTB16, ZBTB9, ZC3H8, ZG16, ZIC2, ZMYND19, ZNF185, ZNF239, ZNF511, ZNF593, ZNF703, ZNF91, ZPR1, ZSCAN18, ZZEF1
